Gene lists read by software from the paper's tables and supplementary files (Rummagene). Names were converted to human gene symbols, whatever the organism studied; row order is not kept.

Genes (7): CTNNB1 MAP3K7 NDRG1 NR3C1 PABPC1 RELA RXRA
Column: 41598_2018_Article_28739.nxml--HUB
Caption: are mutated in the three cancers, we performed a mutational status analysis on the **3**  Mutational status of HUB nodes in the networks obtained for proteins modulated by arsenicals in the linking sub-networkBlCRXRAMAP3K7NR3C1PABPC1NDRG1RELACTNNB1

Genes (8): BAP1 BIRC5 IL4R MLLT10 PIDD1 RELA TP53 VHL
Column: 41598_2018_Article_28739.nxml--HUB_1

Genes (8): MAP3K7 NDRG1 NR3C1 PDE4D PHGDH RXRA TP53 VEGFA
Column: 41598_2018_Article_28739.nxml--HUB_2

Genes (43): ABCB1 AHNAK ALAD ALDH1A1 APAF1 AURKA BAP1 BIRC5 BRAF CARD11 CCND1 CDKN1B CRYAB CYP1A1 DAPK1 EIF4EBP1 ERBB2 GSTM1 GSTP1 HNF1B HSPA9 HSPB1 HSPD1 IL13 IL2 IL32 IL6 KEAP1 KRT7 KRT8 MAPK1 MAPK3 NAV3 OGG1 PTEN PTGS2 RAF1 RELA SFRP2 SLC2A1 SOD2 TNFRSF9 TP53
Column: 41598_2018_28739_MOESM1_ESM.docx-1-GSTT1
Caption: was to compare the interaction networks obtained for KiC, PrC and BlC (Supplementary Table **1**)  Supplementary Tables 1-7 and Figures 1-6

Genes (43): ALK ANXA4 APRT CAPG CASP2 CRADD CSMD3 CTSB CTSD DNHD1 EEF2 ELOC EPAS1 FAM111B FLT1 FMN2 GSTT1 HNF1A IL4R IL6R KCNMA1 KDM5C KRT32 L1CAM LDHB MAPK1 MET MLLT10 MTOR NDRG1 NLRP12 PDHB PEBP1 PGK1 PIDD1 PIK3CA PTGS2 SCARB1 SLC49A4 TET2 TSC1 YIPF3 ZNF804A
Column: 41598_2018_28739_MOESM1_ESM.docx-1-ACHE
Caption: was to compare the interaction networks obtained for KiC, PrC and BlC (Supplementary Table **1**)  Supplementary Tables 1-7 and Figures 1-6

Genes (7): BIRC7 CRABP1 GJB1 PRCC TNFSF10 TSC2 VHL
Column: 41598_2018_28739_MOESM1_ESM.docx-1-HARS
Caption: was to compare the interaction networks obtained for KiC, PrC and BlC (Supplementary Table **1**)  Supplementary Tables 1-7 and Figures 1-6

Genes (47): ACSL4 ADI1 BAP1 BCL2 BMP7 BNIP3 BRD4 CASP9 CCND1 CCND2 CDH1 CDH13 CDKN1A CDKN1B CLU CRYAB CXCL8 CYP17A1 CYP1A1 CYP3A4 DCAF6 EGFR EHF EMP1 ERBB2 ERCC2 EZH2 FBLN1 FGF2 GADD45A GDF15 GJA1 GSTA1 GSTM3 GSTO1 GSTT1 HDAC6 HMOX1 HSPA1A ICAM1 IL6 INS MLH1 MTAP NFE2L2 NQO1 STAT3
Column: 41598_2018_28739_MOESM1_ESM.docx-3-AKT1
Caption: was to compare the interaction networks obtained for KiC, PrC and BlC (Supplementary Table **1**)  Supplementary Tables 1-7 and Figures 1-6

Genes (47): ADRB2 AGR2 AHR ALAD ALDH1A2 ANXA1 ARG2 AURKA BAD BAX CALCA CAV1 CLDN7 CLIC4 CLPTM1L IGFBP3 IL10 IL1RN IL2 IRS1 ITGB3 KEAP1 LPAR1 MAPK3 MIF MMP9 MYC MYCL NOS3 PAK6 PARP1 PIK3CD PLAU PTGS2 SERPINA3 SERPINE1 SLC39A1 SOD2 STARD10 TERT TGFA TGFB1 TGFBR2 TLR4 TNFRSF21 TP53 ZFP36L2
Column: 41598_2018_28739_MOESM1_ESM.docx-3-APEX1
Caption: was to compare the interaction networks obtained for KiC, PrC and BlC (Supplementary Table **1**)  Supplementary Tables 1-7 and Figures 1-6

Genes (47): CSRP1 CTNNB1 CX3CL1 CYP1B1 DDR1 DNASE1L2 EGF EPHX1 ESR1 ESR2 FOLH1 FOXA3 GHR GPX3 GSK3B GSTM1 GSTP1 HIF1A HNF1B HNRNPH1 HOXB13 HOXD3 HSP90B1 ID3 IGF1 IGFBP6 IL18 ITPR1 KLF6 LAMB2 LEP LIFR MDM2 MPO MT2A NPR3 NR3C1 NRP1 OGG1 P4HB PCDH8 PDIA3 PENK PKP3 PLEK2 PRKDC PSCA
Column: 41598_2018_28739_MOESM1_ESM.docx-3-CREBBP
Caption: was to compare the interaction networks obtained for KiC, PrC and BlC (Supplementary Table **1**)  Supplementary Tables 1-7 and Figures 1-6

Genes (47): ABCC4 ABCG5 ABR ACHE ACRBP ANXA3 ANXA4 ATF3 ATM ATR B2M BMPR1B BRAF BRCA1 CCHCR1 CD9 CPNE3 CREG1 CRYL1 CTBP2 CTSD CYP2E1 CYP7B1 DEFB1 DNMT1 DNMT3B EGR1 ELAC2 EPCAM ERP29 EZR FAF2 FASLG FGF10 PTHLH RUNX1 SELENOS SIRT1 STMN1 TCEAL7 TMEFF2 TYMS VDR VEGFA VIM XRCC1 ZFHX3
Column: 41598_2018_28739_MOESM1_ESM.docx-3-PTEN
Caption: was to compare the interaction networks obtained for KiC, PrC and BlC (Supplementary Table **1**)  Supplementary Tables 1-7 and Figures 1-6

Genes (46): FHIT FOXP4 GALNT3 GGT1 GOLGA4 GREB1 HIP1 IL16 IRAK4 IVNS1ABP JAK2 JUP KDELR1 MAD1L1 MBD2 MTHFR MYH14 NFIC NPPA OLFM1 PDE4D PLAUR PODXL PON1 PPARA PPFIBP2 PRDX2 PRKCZ PRSS8 RNASEL RNF130 RRAS SERINC3 SIL1 SPINK1 SULT2B1 TET2 TJP3 TNFSF10 TOP2A TPBG TUSC3 UMPS USO1 VAV3 VPS52
Column: 41598_2018_28739_MOESM1_ESM.docx-3-FGFR4
Caption: was to compare the interaction networks obtained for KiC, PrC and BlC (Supplementary Table **1**)  Supplementary Tables 1-7 and Figures 1-6

Genes (46): AKR1C3 AR ARHGEF5 BRCA2 CALR CAPNS1 CAV2 CBR1 CBX1 CHEK2 CLDN3 CTSB CXCL12 CYP19A1 DAB2IP EHBP1 ERBB3 ETV1 ETV4 GSTK1 HSD17B1 HSD3B1 HSP90AB1 IGFBP7 LAMC1 LDHB LPL MAP3K7 MME MMP13 MSMB MXI1 NAT1 NCOA2 NDRG1 PAWR PDZK1 PGAM2 PGRMC1 PHGDH PIK3CA PRNP PTPRK RASD1 REC8 ZBTB7A
Column: 41598_2018_28739_MOESM1_ESM.docx-3-ZBTB16
Caption: was to compare the interaction networks obtained for KiC, PrC and BlC (Supplementary Table **1**)  Supplementary Tables 1-7 and Figures 1-6

Genes (23): AHCYL2 CYP3A43 GNG5 HSD3B2 IL24 MBTPS1 SELENOP SERPINF1 SHBG SSX2 SULT1A1 SULT2A1 TCN2 TLR6 TMSB4X TPD52L1 TPP1 TRAF1 TST TXNDC5 WNT4 ZFAND5 ZMYM3
Column: 41598_2018_28739_MOESM1_ESM.docx-3-RXRA
Caption: was to compare the interaction networks obtained for KiC, PrC and BlC (Supplementary Table **1**)  Supplementary Tables 1-7 and Figures 1-6

Genes (321): AARSD1 AATF ACP1 AIPL1 ANK2 ANTKMT ANXA2 ANXA3 AP2M1 APOH APPL1 APTX ARIH2 ARL3 ARRB1 ARRB2 ASH2L ATF3 ATR ATXN2 BATF2 BAX BCL2 BCL2L1 BCL6 BCR BMP1 BMX BRCA1 BRD7 BTBD2 CABLES1 CALCOCO2 CALM3 CASP9 CBLC CCDC106 CCDC59 CCL18 CCNE1 CCT5 CDC42 CDK1 CDK2 CDKN1A CDKN2A CDKN2C CEBPB CEP120 CEP128 CEP135 CEP152 CHMP2B CHUK CILK1 CITED1 CLK3 CNTF COPS5 COX17 CREB1 CREBBP CRK CSE1L CSNK1D CSNK1E CSNK2A1 CTNNB1 CUL2 CUL7 CUL9 CXXC1 DAXX DDX5 DIABLO DVL2 EAF2 EGFR EGLN3 EIF2S2 EIF3E EIF4A2 ELOC EP300 ERH ESR1 FASN FBXO11 FCAMR FLT1 FN1 FOXO3 FOXP3 FXYD6 GABARAPL1 GABARAPL2 GFI1 GNL3 GPX2 GRB2 GRPEL1 GSPT1 GSTM4 HACD3 HDAC1 HDAC2 HIF1AN HIPK1 HIPK3 HMGB1 HSP90AA1 HSP90AB1 HSPA1B HSPA1L HSPA9 HSPB1 HSPD1 IKBKB IKBKE IL4 IL4R ISL1 ITSN1 JMY KASH5 KAT2B KAT5 KDM4A KDR KIF5B KIT KMT2A LAMA4 LRRK2 MAD2L1BP MAGEB18 MALT1 MAP1LC3A MAP2K7 MAP3K7 MAPK1 MAPK10 MAPK11 MAPK13 MAPK8 MAPK8IP1 MAPKAPK5 MDM2 MDM4 MEN1 MET MPHOSPH6 MYC MYCBP NABP1 NCOA2 NDRG1 NEIL3 NFKB1 NFKB2 NFYA NFYB NIN NINL NLK NPM1 NR3C1 OFD1 OTUB1 OTUD5 PABPC1 PADI1 PAFAH1B3 PARD6B PARK7 PARP1 PBK PCDHA4 PDCD4 PFDN5 PHB1 PHC3 PHF1 PIAS1 PIAS2 PIAS4 PIK3R1 PIN1 PKM PLCG2 PLP2 PML PNP PPA1 PPARGC1A PPIF PPP1CC PPP1R13L PPP2R1A PPP2R5C PRKAB1 PRKAB2 PRKCD PRMT2 PRRC2C PSMA2 PSMB3 PSMB5 PSMC2 PSMC3 PSMC4 PSMC5 PSMC6 PSMD11 PSMD2 PTGES3 PTK2 RAB4A RAB7A RAD51 RB1 RB1CC1 RBBP5 RCHY1 RELA RHPN2 RIPK2 RNF20 RNF40 RPA1 RPGRIP1L RPS16 RPS3 RPS7 RPS9 RXRA S100A4 S100A8 S100A9 SAT1 SCAMP1 SEC22B SERPINB9 SETD1A SETD7 SHANK2 SHC1 SIN3A SIRT1 SKP1 SMAD2 SMAD3 SMARCA4 SMARCC1 SNRPN SPICE1 SQSTM1 SREBF1 SREBF2 SSB SSX2IP STAT1 STAT3 STAT5A STK4 STX1A STX5 SULT1E1 SUMO1 TARS1 TBP TCF4 THAP8 TJP2 TK1 TMCO1 TMSB4X TNFRSF1A TNFRSF1B TOP1MT TP53 TP53BP1 TP53BP2 TP63 TRAF1 TRAF2 TRAF6 TTN TUBA1C TWIST1 TWIST2 UBA1 UBB UBE2I UBE2N UBE2V1 UBE3A UPF1 USF2 USP11 USP39 USP7 VCAM1 VCP VDR VPS35 VRK1 WDR33 WDR48 WDR5 WDR82 WRN XRCC1 YWHAG YY1 YY2 ZBTB16 ZCCHC10 ZIC3 ZNF24 ZNF385A
Column: 41598_2018_28739_MOESM1_ESM.docx-5-Gene
Caption: was to compare the interaction networks obtained for KiC, PrC and BlC (Supplementary Table **1**)  Supplementary Tables 1-7 and Figures 1-6

Genes (5): MAP3K7 NDRG1 NR3C1 PABPC1 RELA
Column: 41598_2018_28739_MOESM1_ESM.docx-6-Node
Caption: was to compare the interaction networks obtained for KiC, PrC and BlC (Supplementary Table **1**)  Supplementary Tables 1-7 and Figures 1-6

Paper: PMC6039466
